Paper: PMC12812782
Gene lists read by software from the paper's tables and supplementary files (Rummagene). Names were converted to human gene symbols, whatever the organism studied; row order is not kept.

Column: 277_2026_6817_MOESM1_ESM.xlsx-Table_S1-Unnamed_3
Genes (450): PSCA, TIAM1, GNAS, NR4A2, GABRB2, CACNG2, LRRK2, TACR3, SLC38A1, SEMA4A, NOS1, POU3F2, PER2, MYCBP2, SLC22A3, GPM6B, SLC22A1, SHISA7, HAP1, PLXNB3, DOK5, CHRNB2, TRIM46, HTR1B, ATP1A2, PAFAH1B1, CHN1, SPRY2, GFRAL, GSK3B, PPP2R5B, MAPT, PTPRS, LY6G6D, HPRT1, SEMA6A, SNCA, DRAXIN, DISC1, TRAK1, MAOB, SPP1, HDAC6, UBXN2A, EFNB3, BMPR2, DOCK3, TRPC4, TACR1, ARC, HSP90AA1, TNR, RTN4, VPS35, ATAD1, SIPA1L1, BRSK2, PRMT5, CHRM4, ZDHHC3, USP46, EPHB2, DDIT4, ACHE, ACTB, BOC, PTPN11, CHRNA2, NRDC, ABL1, AGTR2, GABRD, MAPK15, HOXA2, AMIGO1, NEO1, HTR3A, PHF24, DRD1, ITGB1, SEMA3F, NTSR1, CHRND, SCN11A, RAC1, RAF1, SLC6A1, ADCY10, SEMA7A, RALA, AP2M1, RTN4R, CACNB4, CACNG3, FKBP4, ULK2, GABRB3, ALCAM, MAP3K13, CYFIP2, CHRNA1, SEMA4D, SYNGAP1, GABRG2, SRC, KIF13B, CACNG8, SLURP2, GATA3, SEMA6B, WASF1, BRSK1, NTN1, GNAL, AP2A2, ALK, TIAM2, RGS4, RYK, NRP1, COBL, ISLR2, ARHGAP4, RNF6, CLN3, IST1, SULF2, KIF5B, GNA14, RND2, GPM6A, OXTR, PLXNB2, PRKCB, GABRA4, GABRG3, LHX3, EGR2, CDK5R1, COMT, KRAS, PLXNA3, TOR1A, SLC6A3, SEMA4F, PAK3, CACNG7, POU4F2, EPHA7, NOG, EIF4G2, EFNA1, BAIAP3, SYNGR3, GNB1, BCAR1, CASP3, SKIL, SULF1, SEMA3G, CNR2, WNT3, HTR3E, APBA1, WNT5A, OPRM1, GOLGA4, GABBR1, RAC3, ARK2C, DNM3, SRF, SEMA4B, PLXNA2, TRPC5, GABRA6, GNA11, HTR3D, MYO9A, PLXNA4, PALM, ROBO2, GDI1, SLC1A1, CHRNA7, HSP90AB1, IFRD1, RGS8, CRKL, LMO4, SEMA3B, GNAI3, NRP2, SEMA3C, SPART, CAV2, ERBB2, GDNF, DTNBP1, NALCN, GABRR3, ITGAM, NLGN2, LHX4, NF1, ABAT, PLXNC1, APLP1, AGT, PTGER1, FSTL4, CHRNA5, MAP2K1, RER1, GABRB1, PTEN, GNB5, SORT1, ROBO1, RET, PAK2, ROCK2, RAPSN, GFRA2, CRABP2, RAB3B, SOS1, SEMA4G, FLRT3, ATP2B4, SEMA3D, CXCL12, CDH4, KLF16, MARK2, GNAQ, KIF5C, CHRNE, NTRK1, GABRA2, EPHB3, ZDHHC17, LRRC4C, LYNX1, NDN, SULT1A3, SEMA5B, CNTNAP4, NGF, CA7, CACNG5, RUFY3, SPRY1, GABRG1, TRH, PLXND1, JAK2, HTR1A, SIN3A, LPAR3, P2RX7, SLC12A2, GFRA1, HTR2A, HRH4, CDH1, NEFL, XK, GPR156, CHRNG, GDF15, PRKD1, EPS15, ITGB2, RGS9, SEMA4C, CHRNA4, EFNA5, SEMA5A, DAB1, PSEN1, LARGE1, CALY, GABRA1, LYPD1, CHRNA6, TMEM108, NSG1, NTRK2, GNAI2, HTR3C, ADCY6, GABRR2, TWF2, CYFIP1, SLC29A4, TRPV2, PPP3R1, MCF2, CDKL3, AKT1S1, DCC, LPAR1, GNA15, GABRR1, CA2, CHRNB1, PLCB1, PLCL2, SNAP25, FLOT1, SLITRK1, HIP1, MAP2K2, MT3, PRKCE, PARK7, EFNB2, SV2A, MAP6, CHRM1, HPCA, TAOK2, NUMB, PRKN, NHERF1, PLXNB1, SMURF1, STK25, ARHGAP35, DRD5, MACF1, SYN3, ULK1, EDNRA, VAC14, NIN, NPS, RGS10, ATF4, FN1, SLIT1, PLCL1, FGF13, GNG2, OPHN1, MAG, WNT7A, CNR1, SLC17A8, ZDHHC12, SEMA3A, NRXN1, ADNP, RGMA, PLXNA1, BDNF, HRH3, GABRA5, KIAA0319, BRAF, TGM2, CHRNB3, SEMA3E, NR4A3, SLC22A2, DRD4, ADRA1A, TSPO, METRN, PTCH1, GFAP, DRD2, STXBP1, DIP2B, WNT3A, AGRN, CHRM3, THY1, UST, STK11, ZFYVE27, CDKL5, MAP2, LHX1, ADCY5, SLIT2, GNAO1, GABBR2, SYNE1, MEGF8, MAP1B, CHODL, LIMK1, ADORA2A, SEMA6D, GABRA3, AP2S1, ALDH2, HTR3B, HCN3, KEL, ITGB3, NPY5R, OLFM1, DRD3, PNKD, SCRIB, LRP4, VEGFA, GRK2, NPAS4, SEMA6C, RIC3, GSK3A, CHRM2, NCSTN, FGF8, SLC6A2, CHRM5, DLG4, CDH2, FLNA, C9orf72, PAK1, ADORA1, GPR37, CDK5, EPHA4, CHRNB4, ARRB2, SHOX2, LY6H, CACNG4, ANAPC2, FCSK, NSG2, SULT1A4, CHRNA3, DSCAM, AP2A1, SHTN1, L1CAM, ITPR1, GSG1L, GFRA4, HDAC2, GABRE, NLGN1, AP2B1

Column: 277_2026_6817_MOESM1_ESM.xlsx-Table_S2-Unnamed_2
Genes (27): TBX21, CCL2, CD28, MKI67, IL10, PDCD1, CXCL9, FN1, CCL17, NOS3, CD19, NOS2, COL1A1, FOXP3, IFNG, CXCL8, IL4, CSF2, HLA-A, CA9, TNF, NKG7, VEGFA, SNAI1, HLA-DRA, IDO1, MPO

Column: 277_2026_6817_MOESM1_ESM.xlsx-Table_S2-Unnamed_3
Genes (29): TNF, MS4A1, ITK, CXCL1, MRC1, IL5, VEGFB, IFNB1, CD160, COL1A2, CTLA4, COL1A1, ESCO2, SNAI2, CD40, IL2, TGFB1, CSF3, ARG1, GZMA, MMP9, HLA-DRB1, CCL7, KDR, HLA-B, CCL22, CXCL10, CD274, ELANE

Column: 277_2026_6817_MOESM1_ESM.xlsx-Table_S2-Unnamed_4
Genes (28): CTLA4, FLT1, TGFB2, CXCL11, COL5A1, IFNA2, IL1B, CD3D, MSR1, CXCL2, CCL8, CXCL12, HLA-C, CCL1, TNFRSF13C, IL13, TNFRSF4, CD244, MMP2, VEGFC, TWIST1, IL10, GZMB, CETN3, HLA-DMA, COL1A2, PRTN3, CD40LG

Column: 277_2026_6817_MOESM1_ESM.xlsx-Table_S2-Unnamed_5
Genes (29): CYBB, NCR1, IL21, ACTA2, TWIST2, CR2, CDK2, B2M, ICOS, TGFB3, HLA-DPA1, CCL26, COL4A1, SOCS3, VCAM1, CX3CL1, XCL1, CCL3, MMP1, CXCL5, CCL28, TNFRSF18, LAG3, CD3E, IL10, PDGFC, CTSG, PRF1, CD163

Column: 277_2026_6817_MOESM1_ESM.xlsx-Table_S2-Unnamed_6
Genes (29): GATA3, MMP3, FGF2, CD3G, TNFRSF17, CCR4, CCR2, IL22, CCL11, CCND1, CXCL8, TNFRSF9, CXCR1, VWF, PDCD1LG2, CCL3, CSF1R, TBX21, CMKLR1, KLRC2, COL3A1, CCR8, PTGS2, TAP1, IL6, GZMK, ZEB1, HLA-DPB1, TNFSF10

Column: 277_2026_6817_MOESM1_ESM.xlsx-Table_S2-Unnamed_7
Genes (27): IL21, IKZF4, CD27, VTN, NCOR2, MIF, CDH5, FAP, TNFRSF13B, TAP2, ZAP70, CXCR2, HLA-DMB, CCNE1, KLRK1, KITLG, CCR8, IL4I1, CCR4, ZEB2, BTLA, STAT4, CCL4, IRF5, MMP12, CXCL8, XCR1

Column: 277_2026_6817_MOESM1_ESM.xlsx-Table_S2-Unnamed_8
Genes (25): CXCR1, CDH2, IL12A, CD80, GNLY, HAVCR2, CD22, LGALS7, CX3CR1, IKZF2, FLT1, CSF1R, MMRN1, MMP7, FCGR3B, LRP1, AURKA, IL6, CCR10, SIGLEC1, CXCL5, HLA-DQB1, CD226, IL12RB2, TAPBP

Column: 277_2026_6817_MOESM1_ESM.xlsx-Table_S2-Unnamed_9
Genes (19): PGF, AURKB, LGALS9, ENG, IL12B, CD248, CD86, CD68, MMP11, FASLG, CXCR2, CD177, TIGIT, GZMH, CSF1R, CCL5, CD79A, HLA-DQA1, CSF1

Column: 277_2026_6817_MOESM1_ESM.xlsx-Table_S2-Unnamed_10
Genes (18): CLEC14A, LAMA3, FFAR2, CXCR3, CD40LG, TBX21, E2F1, CD79B, CXCL5, IL23A, CSF2RA, PLOD2, CD28, GNLY, VSIR, CCR3, CIITA, COL6A1

Column: 277_2026_6817_MOESM1_ESM.xlsx-Table_S2-Unnamed_11
Genes (14): PGLYRP1, LAMB3, ADAMTS4, EOMES, MMRN2, BLK, IFNG, CD83, COL6A2, CSF3R, CD5, VSIR, KDR, MYBL2

Column: 277_2026_6817_MOESM1_ESM.xlsx-Table_S2-Unnamed_12
Genes (11): FCRL5, TNFSF4, CXCR4, ADAMTS5, CD8A, COL6A3, TRAT1, LAMC2, KIR2DL4, BUB1, ANGPT1

Column: 277_2026_6817_MOESM1_ESM.xlsx-Table_S2-Unnamed_13
Genes (10): TNC, ICOSLG, PLK1, ANGPT2, IL6R, CD8B, PAX5, EOMES, CXCL12, LOX

Column: 277_2026_6817_MOESM1_ESM.xlsx-Table_S2-Unnamed_14
Genes (8): TEK, STAP1, ELN, CXCR2, GZMB, FBLN1, CCNB1, TNFSF9

Column: 277_2026_6817_MOESM1_ESM.xlsx-Table_S2-Unnamed_15
Genes (7): CCL15, VWF, FGFBP2, LUM, MCM2, COL5A1, CD70

Column: 277_2026_6817_MOESM1_ESM.xlsx-Table_S2-Unnamed_16
Genes (6): MFAP5, KLRF1, CSF1, MCM6, CDH5, COL11A1

Column: 277_2026_6817_MOESM1_ESM.xlsx-Table_S3-Unnamed_1
Genes (28): ABCD1, IL17A, CCL3L1, ACADM, ADAM28, ABHD3, ADAMTS3, ACP5, BTN2A2, CYP27A1, ASB2, B3GAT1, CD70, CBX6, ABAT, ADRM1, AIM2, ACTN4, AICDA, AIF1, CD22, CCR2, ASGR2, ATM, GIPR, AKT3, CREB5, ACAP1

Column: 277_2026_6817_MOESM1_ESM.xlsx-Table_S3-Unnamed_2
Genes (27): CD101, APOL3, TBX21, AHNAK, CCNA2, CD72, SMCO4, CDA, CPA3, AHCYL1, BIRC3, ADAM12, DDX55, DAB2, CD14, IL17RA, CYBB, CASP3, AQP9, CFP, CSRP2, C1QC, CDK5R1, AHSA1, CD180, AXL, CCL1

Column: 277_2026_6817_MOESM1_ESM.xlsx-Table_S3-Unnamed_3
Genes (27): BRIP1, NIBAN3, CMA1, ALDH1A2, C2CD4A, C1GALT1C1, ASGR1, CHST15, CD79B, DYRK2, BTN3A2, CAPG, CASQ1, CDKN3, ADAM8, CD109, DAPK1, PDCD1, BST2, IRAG2, CLEC5A, C5orf15, ADCY9, CD2, ARHGAP10, DDX17, CCL14

Column: 277_2026_6817_MOESM1_ESM.xlsx-Table_S3-Unnamed_4
Genes (28): CTSG, HIGD1A, FCRL1, CCL3L3, CD300E, BLK, BCL6, F13A1, CCL23, CCL20, CLCN5, ALDH3A2, AHCYL2, C2CD4B, RPL37A, S100A12, DLC1, CCT6B, CDH2, C1orf54, CDHR1, ATP10D, CNPY3, CD1D, FOSB, FOXP3, CD86, AQP3

Column: 277_2026_6817_MOESM1_ESM.xlsx-Table_S3-Unnamed_5
Genes (28): CA2, CD19, ALDH9A1, RRP12, CD207, CNPY4, DCAF12, ARHGAP15, CD37, C3AR1, FCRL3, FCER1G, PGGHG, CD200, CCL26, IDH3A, DARS1, CCL4, NOTCH3, APOBEC3A, CXCR4, CARD8, UPK3A, ITGA4, CRTAM, ENPP1, DNAJC12, ALCAM

Column: 277_2026_6817_MOESM1_ESM.xlsx-Table_S3-Unnamed_6
Genes (28): ACTG1, CASP5, CCL18, MS4A1, ALOX15, CD83, DRC2, CCR5, DOCK9, CREB1, CD302, FCER1A, CD300LB, B3GALNT1, FCGR2A, FCRL5, DYNLL1, CPM, CCL5, AKR7A3, CD3D, GPR183, DUSP6, FCGR3B, CSF2RA, BMI1, L1CAM, IL3RA

Column: 277_2026_6817_MOESM1_ESM.xlsx-Table_S3-Unnamed_7
Genes (28): GPRC5C, AMT, ANXA5, CD84, ATP5F1B, FCN1, CD160, GPR137B, MAGED1, MMP25, GNAI1, CEACAM3, BBS12, FCRL4, BZW2, CRTC2, CTSZ, CD209, FCRLA, CCNB1, CNR1, LIPA, CD3E, FGF7, EXOSC9, TNFRSF17, NR4A3, FCGR2B

Column: 277_2026_6817_MOESM1_ESM.xlsx-Table_S3-Unnamed_8
Genes (26): CCR7, CD55, ST3GAL6, CXCL1, NUCB2, LAMP3, CRTC3, CD63, BST1, EZH2, FCGR3A, LRP1, ATP5MG, CNR2, ARL1, CD33, GRIN1, MYC, HAL, IL17C, CD3G, HDAC9, FGF2, ATP6V1B2, FTL, FKBP4

Column: 277_2026_6817_MOESM1_ESM.xlsx-Table_S3-Unnamed_9
Genes (28): GDE1, IL17F, CSF2, CD151, CD69, DUSP2, ATP6V1A, FERMT3, HLA-DQA1, GLUD1, INKA2, CFL1, EIF1, GPR18, DEPDC5, COL4A1, HDGFL2, LRRC42, GNG7, CYTH1, HLA-E, RUNX2, CFLAR, ATIC, HSPA6, NRP2, OFD1, CD36

Column: 277_2026_6817_MOESM1_ESM.xlsx-Table_S3-Unnamed_10
Genes (28): CMKLR1, ATP5F1A, IL34, CEBPA, IL17RC, CD8A, KLRC1, CYLD, FFAR2, BCL2L1, HVCN1, DAZAP2, MICAL3, OGT, PORCN, CD47, ITGA9, KRT86, GM2A, DAXX, MARCO, SORL1, EIF4A1, ESCO2, PDE6C, CDK5, OSBPL1A, GPSM3

Column: 277_2026_6817_MOESM1_ESM.xlsx-Table_S3-Unnamed_11
Genes (28): ELMO2, PDE4B, RUBCN, IL18BP, SPIB, MLST8, CAPZA1, IL17RE, FPR1, RNASE3, ADA2, FUT4, NCOA4, PKD2L2, C1QB, DAPP1, SOX5, CETN3, CD48, PSMC4, MMP12, ETS1, GUSB, CTBS, DGKH, MAK, IL10RB, PDIA4

Column: 277_2026_6817_MOESM1_ESM.xlsx-Table_S3-Unnamed_12
Genes (27): IL23A, KLRF1, UPP1, MNDA, CSE1L, STAT5A, FPR2, S100A4, IL4R, DLL4, IL1RN, GPR65, FCRL6, ICAM2, CD52, NCF1, SNURF, ELMOD3, EXO1, LILRA5, HLA-DOB, CLEC10A, FYN, NEFL, CXCR1, PHLDA1, SERTAD2

Column: 277_2026_6817_MOESM1_ESM.xlsx-Table_S3-Unnamed_13
Genes (26): PLA2G4A, IL32, HIVEP2, FRAT2, SIRPA, FLT3LG, MRC1, SIGLEC8, EXOC6, DPYD, PDGFRL, ITGAL, STEAP4, GEMIN6, SPCS3, IL5RA, LGALS1, ILDR1, NOL11, ENTPD5, CD53, CLEC4A, RDX, IL21R, STAT5B, GLIPR1

Column: 277_2026_6817_MOESM1_ESM.xlsx-Table_S3-Unnamed_14
Genes (28): PNOC, P2RY14, MS4A6A, TLR9, SLC6A4, NTRK1, METTL21A, MAPK7, LAMP2, ERBB3, RRAGD, GNLY, P2RY10, TMED2, ITGAM, GPR27, KIR2DS1, LONRF3, MGAM, CSF1R, CD59, GZMM, GSS, CCNA1, RAB27B, MARCKSL1, PTGS1, IARS1

Column: 277_2026_6817_MOESM1_ESM.xlsx-Table_S3-Unnamed_15
Genes (27): PARVG, LILRB5, RARA, PELO, F11R, TOGARAM2, PTGS2, DACH1, MBP, KIR2DS2, BTNL8, CTSS, SP100, IFITM2, C5AR2, TACSTD2, SH2D6, CEACAM8, CD6, GPT2, ENG, HAPLN3, FCRL2, ITK, REPS1, RBMS3, KLHL7

Column: 277_2026_6817_MOESM1_ESM.xlsx-Table_S3-Unnamed_16
Genes (26): ITGB1, RNF128, INPP5F, BACH2, KIR2DS5, HLA-DMB, KRT80, GZMA, PSAP, TXNIP, RNASE2, RNF125, KLRG1, CXCR2, FCAR, PLEK, TNIP2, SCG2, SYNM, EGR3, CD68, CLIC2, MMP15, NOS2, DAPK2, KIF11

Column: 277_2026_6817_MOESM1_ESM.xlsx-Table_S3-Unnamed_17
Genes (26): TNFRSF10C, LAMC1, TMPRSS3, ABCA1, HLA-DPA1, DPP4, CR2, GZMH, HSPA4, IGF1, PTGER2, CD7, CAVIN2, PNPLA6, ITGB2, SIGLEC1, ADGRE3, PRSS23, SRA1, COX7A2L, PILRA, STAP1, KNTC1, RAB38, MS4A2, CYRIA

Column: 277_2026_6817_MOESM1_ESM.xlsx-Table_S3-Unnamed_18
Genes (23): NUF2, ITGA2B, GATA3, TCL1A, TNFRSF11A, SIGLEC14, CREB3L4, BASP1, PTGIR, HSPB6, GZMK, LCORL, ABCB1, TAGAP, CD96, PTGES2, FASLG, TNFRSF6B, PLAU, TMBIM6, KLF5, LRRC32, HLA-DPB1

Column: 277_2026_6817_MOESM1_ESM.xlsx-Table_S3-Unnamed_19
Genes (23): TOX4, IL2RB, BIRC5, TREM1, IFI16, MC5R, ADAMTS12, ISM2, PQBP1, FCGR1A, CSF3R, PRC1, GABARAP, ZCCHC2, ST8SIA4, IGSF6, LSP1, AKNA, CSF1, S100A8, CFHR3, SIGLEC6, LMNB1

Column: 277_2026_6817_MOESM1_ESM.xlsx-Table_S3-Unnamed_20
Genes (21): LIME1, MICA, UBA52, TREML1, ANK1, STAB1, CHRM3, NDUFB9, S100A9, ITIH2, TEX264, TAL1, CDC25C, LCK, FN1, ARHGAP25, GPX1, PSAT1, HK3, SLC18A2, CSNK2A2

Column: 277_2026_6817_MOESM1_ESM.xlsx-Table_S3-Unnamed_21
Genes (20): ANKRD22, VNN1, PKM, CDC7, LTK, FSTL1, KRT23, CLEC7A, MPZL1, ULBP1, CSTA, AMPD2, RHOA, TFEC, MPL, KDM4C, NCAM1, RGS1, IKZF1, CCL21

Column: 277_2026_6817_MOESM1_ESM.xlsx-Table_S3-Unnamed_22
Genes (18): KIR2DS4, CD27, RTKN2, FES, B3GALT2, SLC25A37, FUCA1, CENPF, SFXN3, CLTB, PROK2, TIPIN, NFKBIA, NCR2, COL23A1, FABP1, NKG7, CSTB

Column: 277_2026_6817_MOESM1_ESM.xlsx-Table_S3-Unnamed_23
Genes (18): SETD7, CTPS1, TPK1, PIK3IP1, COL4A4, SAMSN1, CXCR6, TNFSF14, NPL, CD38, C1orf162, GBP3, KIRREL3, NRP1, CAMTA1, RALB, SIRPG, FABP5

Column: 277_2026_6817_MOESM1_ESM.xlsx-Table_S3-Unnamed_24
Genes (17): COL5A3, GLS2, CTSD, SIK1, CCR9, FADD, SDCBP, TREML4, SMAD4, FZD2, RETNLB, PDCD1LG2, DHFR, UQCRB, PTRH2, SELL, CLEC17A

Column: 277_2026_6817_MOESM1_ESM.xlsx-Table_S3-Unnamed_25
Genes (17): CD40, PDCD6, GASK1B, RNF141, GRB2, VNN2, DAB1, NFATC2IP, FST, TRAT1, MFAP3L, EVI5, TRIB2, TIMM13, USP9Y, STX4, CLEC9A

Column: 277_2026_6817_MOESM1_ESM.xlsx-Table_S3-Unnamed_26
Genes (15): GATA2, MICB, CLECL1, TRADD, XPO6, PTGDR2, GSTA4, WIPF1, PRDX1, LST1, SEC14L1, ZAP70, DLEU7, HNMT, MINPP1

Column: 277_2026_6817_MOESM1_ESM.xlsx-Table_S3-Unnamed_27
Genes (13): SLC15A3, ZCRB1, RPS24, VIM, MSRB1, BCL2, HELLS, DOC2B, CLEC4C, IFT80, GMPR, RAE1, KIR2DL1

Column: 277_2026_6817_MOESM1_ESM.xlsx-Table_S3-Unnamed_28
Genes (11): KIR2DL3, RAET1E, EMP3, XRCC6, RPS7, CD4, HDC, TNFAIP2, CDC5L, IL26, EMP1

Column: 277_2026_6817_MOESM1_ESM.xlsx-Table_S3-Unnamed_29
Genes (10): FGF18, CD300LF, NME8, UBD, HEY1, LAIR2, F12, KIR3DL1, RPS9, SIGLEC7

Column: 277_2026_6817_MOESM1_ESM.xlsx-Table_S3-Unnamed_30
Genes (9): KIR3DL2, ABTB1, ACTR3, FUT5, DBNL, HOXA1, FURIN, FRMD4A, SIGLEC9

Column: 277_2026_6817_MOESM1_ESM.xlsx-Table_S3-Unnamed_31
Genes (9): CRYBB1, RAB1A, GAB3, CCL13, HS2ST1, FZR1, NCR1, KLHL21, TYRO3

Column: 277_2026_6817_MOESM1_ESM.xlsx-Table_S3-Unnamed_32
Genes (7): FOSL1, HRH1, CHST12, SLA, HS3ST1, PHRF1, GATM

Column: 277_2026_6817_MOESM1_ESM.xlsx-Table_S3-Unnamed_33
Genes (7): WNT5B, GFPT2, BCL11B, CLIC3, HLA-DQA2, IGFBP5, TSLP

Column: 277_2026_6817_MOESM1_ESM.xlsx-Table_S3-Unnamed_34
Genes (6): GPR25, KANK2, IVNS1ABP, SIGLEC5, CDH3, SLC7A7

Column: 277_2026_6817_MOESM1_ESM.xlsx-Table_S3-Unnamed_35
Genes (6): MYL6B, SPP1, LDB3, SLAMF9, KIR2DL2, GREM2
